Paper: PMC4603833
Gene lists read by software from the paper's tables and supplementary files (Rummagene). Names were converted to human gene symbols, whatever the organism studied; row order is not kept.

Column: NIHMS659288-supplement-table_2.xls-mRNA_RPKM_FPKM-Gene_Name
Genes (400): SNRPA, UQCR10, HNRNPAB, RBM39, RABEP1, EIF3A, MRM2, GMNN, SRP14, ARL5B, UHRF2, ZNF503, SLC25A36, MPLKIP, MED13, ATP1A1, TPX2, CCND2, TIAL1, CFL1, PTBP3, PCBP1, HIKESHI, SAT2, FMC1-LUC7L2, SDF4, ANP32E, LSM2, LRRC58, CPSF7, UBB, RPS2, TMEM123, RPL10, ARIH2, RUVBL1, CRKL, DCAF12, EIF3B, CDV3, HSD11B1L, CREM, KDM5C, UBE2J2, OAT, LRATD2, LRIF1, SCD, TRIM27, JUN, XPOT, CTNND1, RHOA, ATP6V1E1, RPS4X, EEF2, RNF138, PTBP1, MSANTD4, NUP58, USP1, PI4K2A, RNF167, FBXO7, PYGO2, UBE3A, ADAR, MUS81, ENO1, ARHGEF25, CDKN2A, POLR2A, DMTF1, ARMCX6, ZNF460, TSNAX, CDK2AP2, DCBLD2, EIF3H, ZNF749, SND1, HNRNPC, CLNS1A, BAG3, E2F6, MSH6, ID4, SLC25A17, ALAS1, EIF1, RRP8, NME3, SDC2, GTPBP3, RO60, CBX3, BRD2, SFT2D1, SLC7A1, MRPL51, YTHDC1, DR1, LTAP1, ATXN7L3, DICER1, ZNF302, INO80E, CLTA, MAPK1, ELOVL5, FAU, NRAS, HOXA13, ELF1, H3C2, PRKAR2A, MFAP3, PER1, YWHAG, TSC22D1, RTN3, KMT2E, TPT1, LRRC59, H1-10, IGF2BP1, CANX, SETD5, STRN3, C8orf33, TLE3, PARPBP, PKMYT1, MTPN, ARIH1, U2AF2, SLC68A1, RPL9, TMEM33, TSC22D3, MTRFR, MBNL2, ACIN1, PABPC4, MARCKSL1, SNRPD3, CA8, TCP1, PPP1R11, SESN2, COA1, REV1, CENPL, MARCHF6, MAGEE1, GTF3C2, KPNB1, NLGN2, M6PR, TMEM165, GTF2F1, SLC38A10, SLC35B2, EIF3M, GUF1, EIF5, AMOT, PRDM5, CST3, H1-2, MANEAL, CSNK2A1, TCFL5, BTG1, HSPH1, AP2S1, ZFAND5, CSK, GEMIN4, ISG20L2, LIMD1, KIF2C, PRORP, ARPP19, HSPD1, JMJD8, NDUFC1, C9orf40, ITM2B, DNAH14, RCN1, DKC1, TRIB1, MSL2, ARGLU1, SNRPD2, UBE2D2, ADNP, DDI2, NUCLEOLIN, ARF4, PPP2R2A, ATP1B3, NR1D1, SP3, MARCKS, PBX1, CCDC86, MIF, NAP1L3, RAD54L, KRT10, CSNK1A1, POLR3G, ARF3, MLF2, H2AC17, MBOAT7, BOD1, HNRNPH3, TXNIP, ZNF146, CDC25A, NUDT16, MIEF1, RPS15A, RNH1, GNAQ, XRCC1, PAF1, GCLM, TMEM185B, RPL35A, ARID4B, RNF187, PTPMT1, IMP3, C6orf62, SYPL1, CKS2, CEP83, HAUS3, TMEM222, UBL5, BEX2, TRIM11, CDC25C, MORF4L2, H2AC6, CYRIB, TPP2, POMK, CCDC106, TLE4, C6orf89, TIMP2, SLC1A5, PSMD14, RSU1, BCL11A, PACC1, TAF7, GLO1, H3-3B, CRYGS, SLC7A5, DCUN1D5, CSDE1, RANGAP1, GNL1, MTCL3, ACOT13, TSC22D2, UBE2V1, NR2C1, SET, ANKRD42, FASTK, FEM1B, ZC3H13, CAP1, DTYMK, RACK1, FTL, HSPA14, CCNI, H2AC7, EMC6, ZFAND6, PRKD2, ZNF200, ZNF703, HSPA4, CHMP2B, AKIRIN2, H2BC17, DPH5, HNRNPA0, ARF6, COX7C, PSENEN, CDCA3, MRPL55, HDHD3, ATP2B4, ELP5, NF2, NAA50, CNTNAP2, DENND4B, SERP1, SRSF3, PPP4R2, SMARCA5, METTL23, TUBA1B, AMOTL1, MAZ, PPP2R5A, RLIG1, HYCC1, H3C12, STOML2, PTGES3, ZZZ3, RRAGA, ATP5F1B, EMP3, CFAP298, PGRMC1, DGCR2, TRIM68, HOXB6, PSIP1, DDX6, TRMT61B, TOR1A, CGGBP1, HNRNPA2B1, SMG9, MRPL52, PPP6R1, DDX39B, AKR1A1, MRPL21, ZNF207, WTAP, MRPL3, TIMM8A, CRY1, EIF3K, H4C3, CDK12, GNA13, PAFAH1B2, PFN1, NTMT1, PCNA, ERO1B, SRSF11, STIP1, ATL3, SSBP1, VPS39, PMVK, PPP3R1, ACTMAP, PTP4A1, EIF4G3, H2AX, ATP2A2, TMED5, H1-4, COA4, MPC2, RPL38, RAB2A, JTB, GLUL, AZIN1, PMAIP1, ACOT7, TRA2A, TMEM263, MOB1A, DPH3, CAMK2D, HDAC2, PRCC, CCNG1, BIRC5, NELL2, MTHFD2, H2BC15, TOMM40L, SRSF5, SPRED1, SNUPN, SLC16A1, RAB6A

Column: NIHMS659288-supplement-table_2.xls-mRNA_RPKM_FPKM-Ensembl_ID
Genes (393): SETD5, MPC2, ATP2A2, JUN, GCLM, ARF4, MIF, CLNS1A, C6orf62, JMJD8, PCNA, NAP1L3, EIF3H, VPS39, H3-3B, TRIM11, H2AC6, CANX, PABPC4, REV1, RBM39, LIMD1, ACIN1, EMP3, PTP4A1, SCD, PMVK, CKS2, NR2C1, ISG20L2, METTL23, SET, UBB, SDF4, HSPA4, EEF2, MOB1A, HYCC1, GUF1, DCUN1D5, ANP32E, RAB6A, MTRFR, TIAL1, HNRNPA2B1, CTNND1, HNRNPH3, MED13, AMOT, RNF167, CCND2, PI4K2A, FASTK, RPS15A, PPP2R2A, KMT2E, E2F6, ZNF703, UBE2V1, FEM1B, LRRC58, PGRMC1, SNRPD3, EIF4G3, KPNB1, H2AX, TSC22D2, RACK1, PACC1, RPS2, ATL3, H2BC15, RPL38, TPP2, ARL5B, SP3, CCDC106, MAPK1, CCDC86, CAMK2D, MORF4L2, POMK, GLUL, CLTA, NUP58, CRYGS, C9orf40, MSANTD4, MSL2, PKMYT1, ATP6V1E1, CYRIB, ITM2B, CA8, ACOT13, TMEM185B, ARIH2, CDKN2A, NUDT16, TPT1, PRKD2, ADAR, EIF3M, ZNF207, GNAQ, LUC7L2, POLR3G, MIEF1, BCL11A, ARID4B, TMEM165, TRA2A, EIF3K, EIF3B, ARIH1, GNA13, COX7C, BOD1, TRMT61B, MPLKIP, NLGN2, PSMD14, SSBP1, RANGAP1, CFL1, GTF3C2, GMNN, PTBP3, DPH3, SYPL1, CSNK1A1, SLC7A5, CCNI, HNRNPAB, ATP2B4, STRN3, CST3, SRSF3, ARMCX6, HOXB6, ELF1, ZNF460, IMP3, ZFAND5, DGCR2, LSM2, SAT2, GNL1, CSDE1, TMEM222, NR1D1, RAB2A, IGF2BP1, MAGEE1, EIF3A, MTHFD2, CSNK2A1, PTGES3, SLC25A17, MLF2, ARF6, PRKAR2A, BTG1, KDM5C, UHRF2, RABEP1, CSK, FBXO7, UBE2J2, TCFL5, CEP83, H4C3, ZNF146, SRSF5, RPS4X, ATXN7L3, MFAP3, COA1, RSU1, EMC6, RUVBL1, HSPD1, USP1, CCNG1, AKR1A1, M6PR, TMEM33, SLC38A10, GLO1, NME3, ID4, PAFAH1B2, SMARCA5, DTYMK, ZNF749, MANEAL, SLC25A36, GTF2F1, ATP1A1, TSC22D1, CFAP298, MRPL21, UBL5, DICER1, MRPL52, RPL35A, RPL10, BEX2, ELOVL5, MARCKSL1, STIP1, ARF3, RRAGA, U2AF2, NTMT1, DR1, TPX2, DCAF12, SNRPD2, BRD2, ELP5, DCBLD2, TLE3, DPH5, MRM2, TMEM123, BIRC5, CDC25C, HIKESHI, PTBP1, SLC68A1, UBE2D2, ARHGEF25, HDHD3, PBX1, MSH6, NDUFC1, AP2S1, CDV3, INO80E, PPP6R1, MRPL55, AZIN1, ACTMAP, XRCC1, PAF1, DENND4B, TOMM40L, RNF138, STOML2, LRATD2, H1-4, ZZZ3, TCP1, TOR1A, UQCR10, AKIRIN2, ARPP19, LRRC59, COA4, LTAP1, PTPMT1, AMOTL1, CDC25A, SRP14, SNUPN, PSENEN, TSC22D3, SMG9, PPP1R11, ZNF200, DMTF1, NF2, CAP1, RAD54L, C6orf89, ANKRD42, TRIB1, ZNF302, UBE3A, MUS81, GTPBP3, YTHDC1, C8orf33, TAF7, OAT, HDAC2, MTPN, MBNL2, RLIG1, SPRED1, TIMM8A, PRORP, SNRPA, DDX39B, KRT10, RRP8, SDC2, HSPH1, NRAS, CDK12, ATP5F1B, HNRNPC, EIF1, PER1, PFN1, ZFAND6, PYGO2, HSPA14, SND1, SESN2, RPL9, CDCA3, MRPL51, TLE4, CRY1, JTB, TMED5, NELL2, GEMIN4, HAUS3, SLC35B2, CREM, ADNP, KIF2C, DDX6, NAA50, CPSF7, POLR2A, SFT2D1, WTAP, CNTNAP2, RTN3, RNF187, RCN1, TMEM263, SERP1, PARPBP, FAU, PCBP1, ZC3H13, ENO1, ALAS1, PRCC, PPP4R2, H1-10, MAZ, TUBA1B, ERO1B, PMAIP1, SLC16A1, SLC7A1, PPP3R1, H2AC7, ACOT7, PRDM5, XPOT, HSD11B1L, ATP1B3, RO60, ZNF503, BAG3, NUCLEOLIN, TIMP2, FTL, PPP2R5A, SRSF11, LRIF1, CDK2AP2, H3C12, H1-2, MARCHF6, CHMP2B, EIF5, SLC1A5, HOXA13, DKC1, DDI2, CGGBP1, TRIM68, ARGLU1, CRKL, DNAH14, TRIM27, RHOA, MRPL3, YWHAG, MBOAT7, CENPL, PSIP1, HNRNPA0, CBX3, RNH1

Column: NIHMS659288-supplement-table_1.xls-Clusters-Gene_Name
Genes (445): DCBLD2, TPT1, CRY1, POLR3G, MED13, RCN1, CDC25C, EIF4G3, STOML2, DGCR2, EIF3A, ADAR, RACK1, MRPL55, POMK, E2F6, GTPBP3, CREBBP, UBE2V1, MANEAL, NAA50, NAP1L3, RHOA, NUP58, SYPL1, PRCC, ZNF503, HSPA4, PPP2R5A, RLIG1, NR2C1, PTGES3, VPS39, CCNI, PRORP, TRA2A, MTHFD2, RBBP6, KIF2C, CSK, SP3, ATN1, TRIM68, DICER1, OAT, ATP2B4, INO80E, RAB2A, RANGAP1, ZNF200, SDF4, ACTMAP, NUCLEOLIN, PTP4A1, PTBP1, ENO1, PRKAR2A, ATP5F1B, PYGO2, PMAIP1, SHF, TSC22D3, TMEM222, CNTNAP2, ZFAND6, SPRED1, ARMCX6, TPX2, TIMP2, U2AF2, HMGN2, SNRPD2, ALAS1, SSBP1, ANKRD42, XRCC1, JUN, PRDM5, CSNK2A1, CCNG1, LSM2, DMTF1, RRAGA, BRD2, MRPL3, PTPMT1, TMEM33, PACC1, LRRC58, CCDC160, TMEM263, ZNF302, TSC22D1, SRP14, CDV3, TRIM27, IGF2BP1, NME3, CAP1, SERP1, SLC35B2, MLF2, DR1, HOXB6, HSPA14, RTN3, SNX29, LRIF1, TCFL5, TMEM185B, CKS2, FGFR2, ZNF268, PAF1, EIF3K, ADGRL2, H2BC11, TSNAX, H3C12, SH3RF3, RAB6A, RPL38, HNRNPH3, TLE4, TMEM165, EIF3H, YTHDC1, LTAP1, RAD54L, CRYGS, H1-10, HOXA13, BEX2, MT-ND4L, ARF6, CDC25A, XPOT, PKNOX2, DCAF12, RPL35A, MRPL21, CAMK2D, POLR2A, GNL1, CTNNAL1, TOMM40L, PMVK, HNRNPC, HSPH1, BCL11A, SNUPN, ADNP, TLE3, MPC2, HAUS3, SLC7A1, EIF3M, MRPL51, ATP2A2, PER1, ARPP19, ELP5, C6orf62, UBL5, RNF138, ARHGEF25, CCDC86, H3-3B, DALRD3, RO60, GCLM, DENND4B, MIF, PSIP1, TOR1A, H3C2, PPP3R1, SETD5, TXNIP, PPP2R2A, COA4, ARL5B, SND1, NARS2, FEM1B, ZNF703, PI4K2A, RPL24, C8orf33, HDHD3, PAFAH1B2, COA1, SMARCA5, MTPN, EIF3B, IWS1, AP2S1, CGGBP1, RBMX, ZFAND5, CREM, TUBA1B, GTF2F1, RCC1, CTNND1, SMG9, MTCL3, ATL3, SUN1, DKC1, NRAS, MGAT5, FASTK, HNRNPA0, LIMD1, SET, DPH3, MAGEE1, SLC25A36, ANK3, CRKL, SRCAP, PHF6, ARIH2, CLNS1A, SLC25A17, BAG3, RPL9, ERO1B, RNF187, MBNL2, PCBP1, CSDE1, LRATD2, PAWR, CBX3, H4C3, AKR1A1, PBX1, RSU1, RABEP1, PSENEN, CDK12, SLC38A10, TSPAN18, CDK2AP2, EMP3, PPP4R2, PARPBP, MUS81, RRP8, ITM2B, RNF167, SCD, ACOT7, MBOAT7, H1-4, ARF4, MIEF1, GNAQ, M6PR, SRSF3, ID4, ARID4B, GLUL, H1-2, GNL3, CDKN2A, BOD1, MTRFR, H2AC6, GMNN, H2AX, COX7C, SUPT3H, SESN2, HDAC2, RPL10, UBB, MFAP3, CST3, MAZ, EMC6, CA8, UBE2J2, FTL, MSL2, RPS2, AMOTL1, JTB, TCP1, H2AC17, ARGLU1, ACOT13, MSANTD4, CPSF7, PFN1, TMEM123, PTBP3, EIF1, HSPD1, SNRPA, H2AC7, ATP8A2, NDUFC1, DTYMK, SAT2, ISG20L2, FMC1-LUC7L2, KCNMB2, CEP85, MCM7, BTG1, SRSF11, GUF1, ZZZ3, TRIM11, YWHAG, ATP6V1E1, RUVBL1, ZNF254, RPS15A, TMED5, HYCC1, CYRIB, NLGN2, JMJD8, CEP83, CANX, MRPL52, CCND2, DDI2, NUDT16, KDM5C, UBE2D2, FBXO7, SNRPD3, UBE3A, RPL23A, SLC7A5, MOB1A, PPP6R1, GEMIN4, MSH6, LARP1, TAF7, MORF4L2, MPLKIP, TIMM8A, CENPL, ARIH1, AMOT, NTMT1, REV1, ZNF749, AKIRIN2, HM13, HNRNPAB, CFAP298, ZNF750, SRSF5, SDC2, CHMP2B, CLTA, LIMCH1, GTF3C2, DNAH14, HNRNPA2B1, CSNK1A1, TSC22D2, KRT10, ATP1A1, EIF5, STRN3, STIP1, HIKESHI, TPP2, KAZN, ZC3H13, VAC14, PPP1R11, KPNB1, GLO1, NELL2, HSD11B1L, UQCR10, PRKD2, H2BC15, ADD2, RPL17, KMT2E, METTL23, USP1, SLC68A1, RPS4X, LRRC59, NF2, ATXN7L3, PCNA, ZNF146, MARCKS, SFT2D1, SLC16A1, DPH5, CFL1, MARCKSL1, ELF1, WTAP, EEF2, C9orf40, IMP3, CCDC106, SLC1A5, UHRF2, CCDC97, PKMYT1, TIAL1, ANP32E, ACIN1, FAU, BIRC5, MAPK1, DDX39B, NR1D1, DDX6, C6orf89, PSMD14, TRMT61B, DDX19B, ZNF460, CDCA3, PABPC4, ARF3, H2BC17, ZNF207, MRM2, DCUN1D5, GNG12, ATP1B3, ELOVL5, AZIN1, GNA13, RNH1, PGRMC1, RBM39

Column: NIHMS659288-supplement-table_1.xls-Clusters-Ensembl_ID
Genes (439): MRPL55, PTBP1, SUN1, CSK, CSDE1, IGF2BP1, SNRPD2, MFAP3, H1-4, CDV3, PPP6R1, CA8, KAZN, UBE2D2, TPT1, PCNA, RNF167, NF2, MORF4L2, EIF3K, DALRD3, RPL9, KPNB1, MSL2, PAFAH1B2, H4C3, SET, RBMX, HSD11B1L, PHF6, LARP1, CLNS1A, CEP83, VPS39, ARHGEF25, HM13, TSC22D3, TCP1, H3-3B, LRRC59, HSPH1, ARF3, SLC25A36, PBX1, RSU1, DDI2, DKC1, GLUL, EIF3B, NUDT16, BIRC5, MTPN, RNF138, TRMT61B, CENPL, USP1, U2AF2, NUP58, CCNI, DDX39B, PABPC4, RHOA, RPL38, MTHFD2, GNG12, HSPD1, ZNF503, SRP14, C8orf33, DICER1, GNL3, ZNF302, NR1D1, MRPL3, EEF2, ZFAND6, MRM2, RPL23A, NBDY, PYGO2, TMEM222, CCDC97, ARPP19, FTL, M6PR, BEX2, AZIN1, SSBP1, SRSF5, MRPL51, SLC25A17, ZNF200, TSPAN18, ARMCX6, DR1, PCBP1, MGAT5, CST3, DDX6, ATP6V1E1, GNA13, C9orf40, AP2S1, SHF, MUS81, HAUS3, RTN3, CDC25C, GMNN, MAGEE1, TRIM11, SRSF3, ADD2, ACOT7, EIF1, CPSF7, SLC7A1, EMC6, ATN1, GNL1, MARCKSL1, NDUFC1, MLF2, TSC22D1, HSPA4, RPL10, SETD5, XRCC1, ZNF146, HDHD3, PKMYT1, PRDM5, JMJD8, FEM1B, ATL3, EMP3, KDM5C, C6orf62, ZFAND5, POMK, HNRNPA0, H2AC6, SRSF11, CRY1, CKS2, RABEP1, RRP8, FGFR2, NR2C1, EIF3M, PACC1, ARL5B, RCN1, POLR3G, NARS2, ELF1, UBE2J2, HNRNPC, STOML2, KRT10, GTF2F1, TOR1A, PSMD14, HOXB6, CFAP298-TCP10L, CNTNAP2, SLC68A1, HSPA14, CDK2AP2, YTHDC1, KIF2C, GEMIN4, SESN2, LIMCH1, DPH3, TMED5, SP3, ELOVL5, ZZZ3, ACIN1, MCM7, TPX2, PPP4R2, ADNP, TMEM165, AMOTL1, DMTF1, H2AC7, COX7C, TMEM185B, SUPT3H, TIMP2, BOD1, SPRED1, CRYGS, PRKAR2A, TMEM123, MOB1A, AKR1A1, C6orf89, MPLKIP, SLC7A5, EIF3A, PPP3R1, CDC25A, NME3, PMVK, ZNF749, ATXN7L3, MED13, DGCR2, ZNF207, UQCR10, ANKRD42, ELP5, RBM39, ARIH1, CSNK1A1, LUC7L2, CHMP2B, ID4, RANGAP1, UHRF2, TMEM33, TRIM27, MAZ, AMOT, CAMK2D, ARF6, MANEAL, CLTA, PPP1R11, TIMM8A, UBL5, TCFL5, ENO1, CREM, HDAC2, RAB6A, WTAP, BAG3, SYPL1, INO80E, RLIG1, GTPBP3, GNAQ, ZNF254, H3C12, ARID4B, HMGN2, CBX3, MIF, ISG20L2, RBBP6, PTP4A1, GUF1, RPS4X, CAP1, CDCA3, H1-10, SNRPA, STIP1, UBE3A, RUVBL1, SDF4, ALAS1, GCLM, RPL35A, IWS1, PGRMC1, CCDC160, DCAF12, ZNF750, SMG9, BRD2, LRATD2, ATP2B4, PTPMT1, SERP1, MIEF1, PSENEN, LIMD1, MRPL21, SH3RF3, SDC2, PTBP3, LRIF1, HYCC1, TRIM68, XPOT, MSH6, LRRC58, ERO1B, ACOT13, PER1, SNUPN, SLC16A1, POLR2A, NTMT1, MBOAT7, DENND4B, BTG1, CCDC106, DCUN1D5, TSC22D2, RACK1, METTL23, HNRNPH3, RAB2A, MARCHF6, H2BC11, GTF3C2, ATP2A2, PPP2R2A, RO60, TMEM263, ATP1B3, DTYMK, DPH5, CCNG1, PAWR, DCBLD2, CREBBP, CRKL, ANK3, DNAH14, CEP85, OAT, NLGN2, ZC3H13, LTAP1, HOXA13, TOMM40L, TAF7, H2BC15, PRKD2, PMAIP1, RPL24, EIF4G3, ATP1A1, SLC1A5, CFL1, PARPBP, CTNNAL1, JTB, MPC2, ARF4, UBB, EIF5, SLC38A10, CCND2, ADAR, ZNF460, RNH1, MSANTD4, RAD54L, STRN3, CSNK2A1, SFT2D1, PRCC, PSIP1, RPS15A, NAA50, ZNF268, ITM2B, AKIRIN2, BCL11A, ADGRL2, YWHAG, PAF1, MRPL52, SNX29, JUN, ARGLU1, MTRFR, MAPK1, VAC14, RPL17, ACTMAP, PPP2R5A, NUCLEOLIN, SAT2, CTNND1, CCDC86, H2AX, COA1, MBNL2, ANP32E, IMP3, RNF187, ZNF703, TIAL1, TRA2A, CDK12, GLO1, H1-2, NELL2, KCNMB2, PFN1, SMARCA5, PTGES3, FAU, ATP5F1B, FASTK, EIF3H, SRCAP, RCC1, ATP8A2, TLE4, PRORP, REV1, CANX, HNRNPA2B1, NRAS, UBE2V1, ARIH2, PI4K2A, CYRIB, E2F6, MTCL3, TPP2, SNRPD3, PKNOX2, SLC35B2, HIKESHI, TLE3, HNRNPAB, RRAGA, FBXO7, RPS2, TUBA1B, SCD, NAP1L3, COA4, SND1, KMT2E, LSM2, CGGBP1, CDKN2A
